Gene lists read by software from the paper's tables and supplementary files (Rummagene). Names were converted to human gene symbols, whatever the organism studied; row order is not kept.

Genes (5): ABL1 FYN LCK LYN MAP2K5
Column: bcj201787x2.docx-1-Target_gene
Caption: Click here for additional data file

Paper: PMC5709756
